Source: Rummagene, which extracts columns of genes from supplementary tables. Genes are given as human symbols even where the study used another organism, and not in the table's order.

Genes (29): CBX3, DLX5, DLX6, EPAS1, ESRRA, EZH2, FLI1, FOXL1, GTF2A1, HMGB3, HNF1B, HNF4A, HOXC8, ILF2, IRX1, KLF6, MED23, NEUROD1, NKX2-4, NOTCH1, NR5A2, PHF12, POU2F1, RYBP, WT1, ZBTB35, ZKSCAN5, ZNF214, ZNF235
Column: 1471-2164-11-548.nxml--Human_homologuea
Caption: Nuclear proteins, such as transcription factors, were substantially overrepresented (Figure **3**)  Transcription factors regulated (>1.8-fold and FDR = 0.1) by zinc depletion for 8 hours to 14 daysFOXL1POU2F1IRX1CRSP3HNF4ANEUROD1FLI1ZNF235DLX6KLF6HOX3ATCF2NR5A2HMGB3EZH2RYBPILF2CBX3GTF2A1EPAS1NKX2-4ESRRADLX5WT1ZNF214ZKSCAN5PHF12NOTCH1ZNF131

Genes (240): ACLY, ACSS2, ADCYAP1, AIRE, ALDH9A1, ANKEF1, APRT, ARF1, ARG2, ASTN1, ATF7IP2, ATIC, ATOH8, ATP6AP1, ATP6V1E1, B3GNT2, BIN2, C8G, CAMSAP2, CBX3, CDC14A, CDK5R2, CELSR1, CHCHD2, CHRNG, CHST10, CIZ1, COG1, COL7A1, COQ10A, COX7A2L, CPAP, CRTAC1, CRY1, CRYGB, CSNK1A1, CTPS1, CYP27C1, DAZ4, DDIT4, DDX18, DENND4A, DFFB, DGCR6, DLX5, DLX6, DOK1, DRC2, DSG2, DSP, DUSP7, DYRK1A, EAPP, EDC3, EIF4G2, EPAS1, ERLEC1, ESRRA, EXOC6, EXOSC4, EZH2, F10, FABP7, FAM151B, FAM53B, FDX1, FERRY3, FKBP5, FLI1, FMR1, FOXL1, GALNT7, GJA1, GMNN, GNGT2, GPX4, GRSF1, GSDME, GSN, GTF2A1, H2AC11, H4C2, HADHA, HBG1, HBZ, HEBP2, HEXD, HIGD1A, HJV, HLA-DRB1, HMGB3, HMGCS1, HNF1B, HNF4A, HNRNPM, HOXC8, HP, HPGD, HPRT1, HSD3B7, HTR2A, ILF2, INCENP, INO80C, IPO5, IRX1, ITIH2, KATNBL1, KCTD15, KCTD5, KLF6, KRT8, LGALS1, LMO7, LNX1, LRP1B, MAP2, MAP7, MDK, ME2, MED23, MEPCE, MFAP4, MFGE8, MIA2, MID1IP1, MR1, MRPS2, MRPS28, MT1A, MTFR1L, MTMR6, MTMR7, MYH10, NASP, NCAM1, NCOA5, NDC1, NDUFAF3, NEUROD1, NKX2-1, NOB1, NOTCH1, NPM1, NR5A2, NUDT3, NUP160, NXPH1, OPA3, OPHN1, OPTN, PANK4, PAPPA, PCMT1, PDCD4, PDE6C, PDLIM5, PKP2, PODXL, POU2F1, PPA1, PPIL3, PRICKLE1, PRIM2, PRSS8, PSMA6, PSMD9, PTP4A2, PTRH2, PVALB, RAB4B, RAI14, RASAL2, RDH12, RNF17, RORC, RPS26, RRM2, RSPH14, RSPO3, RTN1, RTN4, RUNDC3A, RYBP, SCP2, SENP1, SEPSECS, SEPTIN3, SETD4, SH3BP4, SLC22A7, SLC26A5, SLC39A6, SLC43A2, SLC7A9, SMO, SNRPD2, SOCS3, SPDYA, ST6GAL1, STYX, SULT4A1, SUPV3L1, SYNE2, SYT4, SZT2, TAF2, TATDN2, TBC1D19, TEFM, TENT5C, TH, TM9SF2, TNNC1, TNNT2, TNPO3, TNS1, TOMM40, TPD52L1, TSPAN9, TTC33, TTC9C, TTLL4, TTN, UGP2, USB1, VCAN, VPS26B, VRTN, WEE1, WNT4, WT1, ZBTB35, ZC3H18, ZDHHC4, ZKSCAN5, ZNF180, ZNF214, ZNF235, ZNF286A
Column: 1471-2164-11-548-S1.XLS-Sheet1-Gene_symbols
Caption: A total of **1**  Additional file 1Table S1 - Genes called regulated (>1.8-fold change, FDR = 0.1) in gills of zebrafish subjected to zinc depletion. An annotated list of genes called significantly regulated with more than 1.8-fold change, compared to control, and FDR = 0.1 (N = 4 or 5) at one or more time points between 8 hours and 14 days. Annotation provided was determined by mapping the reporter sequences using megablast allowing 2 bp mismatches to Ensembl (Zv5), Refseq and Genebank. Genebank matches were used to retrieve the relevant Unigene Cluster ID and gene names (as provide in the table) and used to determine the associated human orthologues for which the unigene ID and gene symbol is also provided. The fold change in expression at each time point is also provided expressed relative to time match control  Click here for file

Paper: PMC3091697
